Paper: PMC11982700
Source: Rummagene, which extracts columns of genes from supplementary tables. Genes are given as human symbols even where the study used another organism, and not in the table's order.

Column: JCSM-16-e13749-s003.xlsx-20230322_143109_20221202_Report-PG_Genes
Genes (668): GLIPR2, PGAM1, ICOSLG, ADA2, TXN, GSS, ANGPTL3, CFI, GGT5, DCD, LCN2, F5, LBP, NRP1, APOD, GC, C1RL, CDHR2, GUCA2B, APCS, AFM, IL1R2, ATRN, ASGR2, MAN1A1, MYL1, HK1, CFHR4, IGFBP4, PEBP1, CCDC126, ALDOC, CR2, AOC3, PZP, KRT85, CDH13, TGFBR3, CD14, AHSG, HRG, ADIPOQ, GPNMB, MMRN1, CPA1, ORM1, SERPINB1, FLG2, INHBC, LAMB2, WDR1, CLEC3B, SERPINA5, VTN, MBL2, IGDCC4, SERPINA10, PROCR, GUCA2A, PCDH12, CDH2, CBLN4, YWHAH, TNC, ECM1, PRSS1, AZGP1, APOA2, HRNR, EXT2, DPP4, CALR, NTM, GPLD1, F13A1, HEG1, POSTN, PGK1, CFHR2, PLG, PKM, MFAP4, AHNAK, PRG4, AHCY, SLC38A10, ACTN1, COMP, DBNL, CHAD, C1QC, CCDC80, NAP1L1, CRTAC1, CSPG4, GM2A, PCYOX1, TNXB, IGFBP6, TAGLN2, ADGRG6, MGP, TXNDC5, CP, ADAM22, LDHB, SELL, PTPRS, MASP1, GBE1, PROS1, RSU1, PF4, SERPINA3, OGN, C6, CRISP3, APOB, TPM4, SERPINF2, ALCAM, JUP, VSIG4, APOC1, JCHAIN, MARCKS, MAN2A1, PEAR1, SELP, CFH, S100A6, SUSD5, FGFR1, HSP90AA1, PGLYRP2, THBS1, FLNA, NUCB1, ICAM1, SPINK5, FBP1, SOD2, NRP2, ACE, ADGRF5, F9, LTA4H, ALDH1A1, PSMB4, NBL1, TPM1, PPIB, SH3BGRL3, SHBG, GNPTG, CTSD, HSPG2, PAM, PGM1, UMOD, NOTCH3, FGFR4, SPP2, ARPC3, ARHGDIB, HGFAC, DKK3, PIK3IP1, CD93, RAN, HBB, LUM, SERPINA11, PTPRM, IL18BP, FHL1, LTBP4, PCOLCE, ALDOA, FSTL1, ITIH1, ADAMDEC1, CPQ, ADAMTS13, BMP1, SELENBP1, COL5A1, DPM3, IGF2R, GAPDH, B3GNT8, MRC2, ACTG1, TGFBI, C9, LTBP1, PF4V1, ENG, RBP4, EFEMP1, MEGF8, CAPZB, B2M, YWHAQ, GGH, TIMP2, SBSN, KRT1, SSC5D, TG, CCN2, ZYX, LAMP2, ICAM2, PRCP, DPEP2, PVR, SLPI, CD163, TIMP1, FLNC, FN1, TXNDC17, SEMA3F, TKFC, B4GAT1, CASP3, CLIC1, TTR, MSN, HYI, PCDH18, NOTCH2, B3GNT2, LYZ, PKHD1L1, AMY2A, CA1, VASN, ANXA5, GSTO1, MAN1C1, AGRN, APOA1, CAVIN2, ALAD, C1S, PLD4, OAF, PRNP, KRT9, COL6A3, C4A, ICAM3, NID1, SIRPA, OLFM1, HYOU1, ERAP2, ITGAL, LGALS3BP, C4B, MMRN2, HPD, PTPRG, GDI2, H6PD, FTL, CD248, PEPD, CRP, SERPINB6, TGOLN2, KRT84, PCSK1N, ANXA2, F2, CNDP1, KRT33A, CAPN1, CDH6, PPBP, ADAMTSL4, WFIKKN2, IL6ST, PRKCSH, PCSK9, COL18A1, LCP1, BLMH, HBA1, RELN, BST1, ART3, DAG1, CDKL3, IGFBP2, DMRT2, SERPINC1, S100A8, COL1A1, GPI, DSP, VMO1, IDH1, YWHAB, PEBP4, HSPA5, ITGA5, KNG1, CD55, CTSB, CLSTN1, THBS4, CNTN1, OMD, LRG1, LYVE1, CD109, ENO1, FAM3C, MDH1, FSTL3, LTF, MINPP1, VCAM1, SOD3, ACTN3, IGFBP1, ANTXR1, IGFBP5, CACNA2D1, S100A7, COLEC11, SERPINB3, APOH, GPX3, UBE2N, CDH1, IGFALS, ITIH3, PLXNB2, SERPINF1, NCAM1, LAMB1, PGM2, FBLN1, TMSB4X, C1QB, APMAP, ITLN1, RNH1, CTSZ, ABI3BP, TYMP, RTN4RL2, AMBP, PM20D1, PARK7, MST1, F13B, ACTB, TPM3, CPB2, LRP1, PARVB, CCN3, FAH, CD5L, SERPINA4, H4C1, PDE4DIP, ANPEP, ANG, ESAM, CORO1B, FUCA1, YWHAZ, FERMT3, BPGM, LASP1, APOA4, A1BG, TALDO1, CPN1, BNC2, MARCO, APOE, F11, VNN1, SPARC, ARHGDIA, BPTF, SAA4, FGG, S100A9, MET, PI16, ISLR, CALD1, FGA, COL12A1, IGFBP3, CST6, CFP, IGF1, PLEK, PLTP, BLVRB, SLC3A2, CHL1, TGFB1, GKN1, MTPN, HLA-A, AGT, F12, ADH1A, PRG2, MMP9, CNTN4, APOM, COTL1, RNASE4, REG1A, C8B, TIE1, CAP1, CHGA, NRCAM, C4BPA, CTSL, EEF1G, VCP, KRT5, CALML5, EPHA4, GOLM1, HSP90B1, PRDX2, PTK7, TPI1, KRT36, FCN3, PTPRJ, PODXL, SPP1, PNP, DTNBP1, QSOX1, QSOX2, APOL3, SNED1, YWHAE, HPX, GANAB, TUBB, CDH17, CST3, REG1B, OIT3, CFL1, LGALSL, CFHR5, GSTP1, SPARCL1, MERTK, LECT2, HLA-B, PSMB1, C2, UGP2, OSMR, CNTFR, PDLIM1, CA2, NHERF1, ITIH4, CORO1C, FBLN5, ITGB1, KRT83, PSMA1, MASP2, FUCA2, STAB1, F7, RNASE1, KRT33B, ERAP1, MRC1, YWHAG, TFRC, PON1, CSF1, NEGR1, CD44, TREML1, APOC4, AXL, CTSS, EEF2, PLXDC2, MYOC, PRSS2, KLKB1, KRT78, CTSF, EPHA1, FGB, PPIA, CPN2, KRT2, COL15A1, TKT, C3, PDIA3, GOT1, KIT, HEBP2, PSMA6, KRT82, EGFR, FKBP1A, NPC2, CD48, C5, LDHA, HP, TLN1, SVEP1, ENPP2, PFN1, BTD, BCHE, SERPINA6, CAPZA1, FCGR3A, DSG2, VCL, LPA, CLU, COLEC10, SERPING1, HABP2, SEMA4B, NAGLU, FSD1, CD58, INHBE, GP1BA, LAMA2, NEO1, LIMS1, PLXNB1, FCRL5, APOL1, NECTIN2, CCT2, DBH, P4HB, FBN1, C8G, CSF1R, COL6A2, KRT14, SAA1, IGF2, TUBA4A, F10, SH3BGRL, DSC3, C1R, RARRES2, PCMT1, LY6D, ROBO4, PSMA5, CHGB, JAG1, VWF, PYGB, KRT6A, ORM2, KRT16, SCGB1A1, SERPINA7, GAS6, CAMP, GSR, DSC1, CKM, LAMC1, KRT10, HBD, ALB, PDCD1LG2, RCN1, MSLN, IL1RAP, C8A, LMAN2, SOD1, GDI1, SFRP4, ABRACL, LCAT, SERPIND1, C4BPB, FAP, MPO, C7, FABP4, MCAM, IGFBP7, C1QA, CAT, SELENOP, PLA2G7, PDGFRB, CES1, NENF, TMOD4, NCAM2, FCGR2A, NME3, GSN, CDH5, CTBS, PTGDS, CETP, ITIH2, PROZ, FETUB, A2M, ANGPTL6, PROC, APOC3, COL6A1, MB, HSPA8, CHI3L1, KRT17, BASP1, CFD, ARPC1B, NRGN, ARPC5, CDH11, FCGR3B, DSG1, PGD, FCGBP, PRDX6, HSP90AB1, FLT4, CORO1A, CFHR1, KRT6C, CNTN3, CD84, ALPL, MMP2, PTPRF, TF, ALDOB, PON3, APOF
